Paper: PMC12012111
Gene lists read by software from the paper's tables and supplementary files (Rummagene). Names were converted to human gene symbols, whatever the organism studied; row order is not kept.

Column: 41598_2025_Article_98029.nxml-Table_2-Gene
Genes (17): SGO1, GATA4, IL17A, KCNJ15, IL17F, MCC, GLI3, PPARGC1A, ADCYAP1R1, ELN, CHIA, MTTP, OPRM1, GOT2, KCNJ16, KCNJ2, OVOL2
